Paper: PMC8040514
Gene lists read by software from the paper's tables and supplementary files (Rummagene). Names were converted to human gene symbols, whatever the organism studied; row order is not kept.

Column: JEM_20202359_TableS1.xls-NFKB_signaling-Unnamed_0
Caption: activation scores (z score less than −1.5) in CD138hi plasmablasts (Fig. 1 C and **Table S1**)  shows differentially enriched genes in plasmablasts and activated B cells  Click here for additional data file
Genes (70): AKT2, AKT3, ATM, BMPR1A, BTRC, CARD11, CD40, FCER1G, GRB2, HDAC1, HRAS, IGF2R, IKBKB, IL1B, IL1R1, IL1RN, IL36G, INSR, IRAK3, IRAK4, IRS1, KRAS, LCK, LTA, LTBR, MALT1, MAP3K14, MAP3K8, MAP4K4, MRAS, MYD88, NFKB1, NFKB2, NFKBID, NFKBIE, NGFR, PIK3C2B, PIK3CD, PIK3CG, PIK3R3, PIK3R5, PRKACB, PRKCB, PRKCQ, RAP1A, RAP2A, RAP2B, RELB, RRAS, RRAS2, SIGIRR, TGFA, TGFBR2, TIRAP, TLR1, TLR3, TLR6, TLR7, TLR8, TLR9, TNF, TNFRSF11A, TNFRSF17, TNFRSF1A, TNFRSF1B, TNFSF11, TNIP1, TRAF2, TRAF5, ZAP70

Column: JEM_20202359_TableS1.xls-Role_of_PRRS-Unnamed_0
Genes (57): ATM, C1QA, C1QB, C1QC, C3, C3AR1, C5AR1, CCL5, CLEC6A, CLEC7A, CREB1, GRB2, IFNG, IL10, IL12A, IL12B, IL13, IL17C, IL1B, IL6, IRS1, LIF, LTA, MAPK12, MAPK3, MYD88, NFKB1, NFKB2, NLRC4, NLRP3, NOD1, NOD2, OAS1, OAS2, OSM, PIK3C2B, PIK3CD, PIK3CG, PIK3R3, PIK3R5, PRKCB, PRKCE, PRKCG, PRKCH, PRKCQ, RIPK2, TGFB1, TGFB2, TGFB3, TICAM1, TLR1, TLR3, TLR6, TLR7, TLR8, TLR9, TNF

Column: JEM_20202359_TableS1.xls-HMGB1-Unnamed_0
Genes (59): AGER, AKT2, AKT3, ATM, ELK1, FOS, GRB2, HRAS, ICAM1, IFNG, IFNGR1, IFNGR2, IL12A, IL12B, IL13, IL17C, IL1B, IL1R1, IL6, IRS1, JUN, KAT6A, KRAS, LIF, LTA, MAP2K2, MAPK11, MAPK12, MAPK13, MAPK14, MAPK3, MRAS, NFKB1, NFKB2, NGFR, OSM, PIK3C2B, PIK3CD, PIK3CG, PIK3R3, PIK3R5, RAP1A, RAP2A, RAP2B, RHOB, RHOF, RHOG, RHOH, RND3, RRAS, RRAS2, SELE, TGFB1, TGFB2, TGFB3, TLR9, TNF, TNFRSF1A, TNFRSF1B

Column: JEM_20202359_TableS1.xls-Actin_Cytoskeleton-Unnamed_0
Genes (64): ABI2, ACTB, ACTG1, ACTN1, ACTR3, ARHGAP24, ARHGEF1, ARHGEF12, ARHGEF4, ARPC1B, ARPC2, ARPC4, ARPC5, ATM, BRK1, CD14, CSK, FGD3, FGF13, FGF7, FLNA, FN1, GNA12, GRB2, GSN, HRAS, IQGAP3, IRS1, ITGA4, KRAS, LIMK2, MAP2K2, MAPK3, MATK, MRAS, MSN, MYH9, MYL4, MYL6B, NCKAP1L, PAK1, PAK6, PDGFB, PFN1, PIK3C2B, PIK3CD, PIK3CG, PIK3R3, PIK3R5, PIKFYVE, PIP4K2A, PTK2, RAC2, RAP1A, RAP2A, RAP2B, RRAS, RRAS2, TIAM1, TLR9, TRIO, VAV2, VAV3, WAS

Column: JEM_20202359_TableS1.xls-PKCt-Unnamed_0
Genes (75): ATM, CACNA1B, CACNA1D, CACNA1E, CACNA1H, CACNA1I, CACNA1S, CACNA2D2, CACNA2D4, CACNB3, CACNG8, CAMK2A, CAMK2B, CARD11, CD28, CD3D, CD3E, CD3G, CD4, CD86, FCER1G, FOS, FYN, GRB2, HLA-A, HLA-DMA, HLA-DMB, HLA-DOA, HLA-DOB, HLA-DQA1, HLA-DQB1, HLA-DRA, HLA-DRB5, HRAS, IKBKB, IKBKE, IRS1, JUN, KRAS, LAT, LCK, LCP2, MALT1, MAP3K10, MAP3K12, MAP3K13, MAP3K14, MAP3K15, MAP3K8, MAP3K9, MAPK3, MRAS, NFAT5, NFATC1, NFKB1, NFKB2, NFKBID, NFKBIE, PIK3C2B, PIK3CD, PIK3CG, PIK3R3, PIK3R5, PLCG1, PRKCQ, RAC2, RAP1A, RAP2A, RAP2B, RRAS, RRAS2, TLR9, VAV2, VAV3, ZAP70

Column: JEM_20202359_TableS1.xls-P38_MAPK-Unnamed_0
Genes (38): CREB1, CREB3, EEF2K, ELK1, IL18RAP, IL1B, IL1R1, IL1RN, IL36G, IRAK2, IRAK3, IRAK4, MAPK11, MAPK12, MAPK13, MAPK14, MAX, MEF2C, MKNK1, MKNK2, MYC, PLA2G12A, PLA2G5, PLA2G6, RPS6KA2, RPS6KA5, RPS6KB1, RPS6KB2, TGFB1, TGFB2, TGFB3, TGFBR2, TIFA, TNF, TNFRSF1A, TNFRSF1B, TP53, TRAF2

Column: JEM_20202359_TableS1.xls-Integrin-Unnamed_0
Genes (73): ACTB, ACTG1, ACTN1, ACTR3, AKT2, AKT3, ARF1, ARF4, ARHGAP26, ARHGAP5, ARPC1B, ARPC2, ARPC4, ARPC5, ASAP1, ATM, CAPN2, CAPN5, CTTN, FYN, GRB2, GSN, HRAS, IRS1, ITGA1, ITGA10, ITGA2B, ITGA4, ITGA6, ITGA8, ITGA9, ITGAD, ITGAE, ITGAM, ITGAX, ITGB5, ITGB7, KRAS, MAP2K2, MAPK3, MRAS, PAK1, PAK6, PARVB, PDGFB, PFN1, PIK3C2B, PIK3CD, PIK3CG, PIK3R3, PIK3R5, PIKFYVE, PLCG1, PTK2, RAC2, RAP1A, RAP2A, RAP2B, RHOB, RHOF, RHOG, RHOH, RND3, RRAS, RRAS2, TLR9, TNK2, TSPAN1, TSPAN2, TSPAN4, VASP, WAS, WIPF1

Column: JEM_20202359_TableS1.xls-FcgR-mediated_Phagocytosis-Unnamed_0
Genes (42): ACTB, ACTG1, ACTR3, AKT2, AKT3, ARPC1B, ARPC2, ARPC4, ARPC5, CBL, FCGR1A, FCGR2A, FGR, FYB1, FYN, HCK, INPP5D, LCP2, LYN, MAPK3, MYO5A, NCF1, PAK1, PIK3CG, PIK3R3, PLA2G6, PLCG1, PLD1, PLD3, PRKCB, PRKCE, PRKCG, PRKCH, PRKCQ, RAC2, RPS6KB1, RPS6KB2, VASP, VAV2, VAV3, WAS, YES1

Column: JEM_20202359_TableS1.xls-BCR_signaling-Unnamed_0
Genes (79): AKT2, AKT3, APBB1IP, ATM, BCL2A1, BCL2L1, BCL6, CAMK2A, CAMK2B, CD19, CD22, CD79A, CREB1, CREB3, CSK, EBF1, ELK1, ETS1, FCGR2A, FCGR2B, FOXO1, GRB2, HRAS, IKBKB, IKBKE, INPP5D, INPP5F, IRS1, JUN, KRAS, LYN, MALT1, MAP2K2, MAP3K10, MAP3K12, MAP3K13, MAP3K14, MAP3K15, MAP3K8, MAP3K9, MAPK11, MAPK12, MAPK13, MAPK14, MAPK3, MEF2C, MRAS, NFAT5, NFATC1, NFKB1, NFKB2, NFKBID, NFKBIE, PAG1, PAX5, PIK3AP1, PIK3C2B, PIK3CD, PIK3CG, PIK3R3, PIK3R5, POU2F2, PRKCB, PRKCQ, PTK2, PTPN6, PTPRC, RAC2, RAP1A, RAP2A, RAP2B, RASSF5, RPS6KB1, RPS6KB2, RRAS, RRAS2, TLR9, VAV2, VAV3

Column: JEM_20202359_TableS1.xls-B_Cell_Activating_Factor-Unnamed_0
Genes (20): ELK1, FOS, IKBKB, IKBKE, JUN, MAP3K14, MAPK11, MAPK12, MAPK13, MAPK14, NFAT5, NFATC1, NFKB1, NFKB2, NFKBID, NFKBIE, TNFRSF17, TRAF1, TRAF2, TRAF5

Column: JEM_20202359_TableS1.xls-Macropinocytosis-Unnamed_0
Genes (33): ANKFY1, ATM, CD14, CSF1, CSF1R, GRB2, HRAS, IRS1, ITGB5, ITGB7, KRAS, MRAS, MRC1, PAK1, PDGFB, PIK3C2B, PIK3CD, PIK3CG, PIK3R3, PIK3R5, PLCG1, PRKCB, PRKCE, PRKCG, PRKCH, PRKCQ, RAB5A, RAP1A, RAP2A, RAP2B, RRAS, RRAS2, TLR9

Column: JEM_20202359_TableS1.xls-PI3K_signaling-Unnamed_0
Genes (65): AKT2, AKT3, ATF5, ATF6, ATF6B, BLK, C3, CAMK2A, CAMK2B, CBL, CD180, CD19, CD40, CD79A, CD81, CR2, CREB1, ELK1, FCGR2B, FOS, FYN, HRAS, IKBKB, IKBKE, IL4R, INPP5D, IRS1, ITPR1, ITPR2, JUN, KRAS, LYN, MALT1, MAP2K2, MAPK3, MRAS, NFAT5, NFATC1, NFKB1, NFKB2, NFKBID, NFKBIE, NOTUM, PDIA3, PIK3AP1, PIK3CD, PIK3CG, PLCB2, PLCD1, PLCD3, PLCE1, PLCG1, PLCL1, PLEKHA3, PLEKHA4, PRKCB, PTPRC, RAP1A, RAP2A, RAP2B, RRAS, RRAS2, SH2B2, VAV2, VAV3
